Gene lists read by software from the paper's tables and supplementary files (Rummagene). Names were converted to human gene symbols, whatever the organism studied; row order is not kept.

Genes (71): PGAM4 CFB PCSK6 ASPN SULT2B1 CWH43 PLA2G4D SULT1E1 PLD5 SUGT1 CD2AP MAP2K6 MCOLN2 ZSWIM4 CNN1 SURF4 TNNC1 HGD PDZK1 ALPL ZNF750 GALNT14 PPP1R1B FAM107A IGSF9 LRRC26 CHST4 ENTPD8 SCGB1D4 GJA1 CLDN24 PAPSS1 PNMT CAPN6 SLC43A3 CLU KCNK13 DKK2 ADAMTS8 SLC7A4 IGLL5 C18orf32 PLA2G4F GNG2 KCNG1 HAPLN1 RAMP2 TM4SF4 CTSZ PDE6A SST CPZ CTNNA2 FMO5 SCGB1D2 ALDH3B2 WNK4 OAS1 GMPR INHBA DUOXA1 SIDT1 AZGP1 TNFAIP6 FOLR1 HLA-DOB ZNF90 EFEMP1 PPP6R1 PCDH17 LCN12
Column: Table1.docx-0-Table_S1

Genes (39): DKK2 FOXD1 JUN RUNX2 EGR1 PDX1 HLA-DOB HGD BRCA1 TFAP2A TP63 PRRX2 MEF2A YY1 REL FOXL1 ZSWIM4 CREB1 PRDM1 FOXC1 SRF GATA2 SULT2B1 HINFP E2F4 TP53 PAX2 SOX5 ELK4 GMPR NFYA SREBF1 RELA STAT3 NFIC CEBPB HNF4A NFKB1 TFAP2C
Column: Table1.docx-1-name; Table1.docx-1-shared_name

Paper: PMC11602398
